Paper: PMC12847906
Gene lists read by software from the paper's tables and supplementary files (Rummagene). Names were converted to human gene symbols, whatever the organism studied; row order is not kept.

Column: 41419_2025_8339_MOESM4_ESM.xlsx-Fig_2G-Rep1-Gene_Name; 41419_2025_8339_MOESM4_ESM.xlsx-Fig_2G-Rep2-Gene_Name; 41419_2025_8339_MOESM4_ESM.xlsx-Fig_2G-Rep3-Gene_Name; 41419_2025_8339_MOESM4_ESM.xlsx-Fig_2H-Rep1-Gene_Name; 41419_2025_8339_MOESM4_ESM.xlsx-Fig_2H-Rep2-Gene_Name; and 7 more
Genes (5): ACSL4 FTH1 GAPDH GPX4 SLC7A11
